Paper: PMC7115853
Gene lists read by software from the paper's tables and supplementary files (Rummagene). Names were converted to human gene symbols, whatever the organism studied; row order is not kept.

Column: v1.xml-Table_3-Unnamed_1
Genes (14): CD44, CD58, CXCR4, DPP4, ITGA2B, ITGA6, ITGAV, ITGB1, ITGB2, ITGB3, KIT, NCAM1, SELL, SELPLG
